Paper: PMC5780152
Gene lists read by software from the paper's tables and supplementary files (Rummagene). Names were converted to human gene symbols, whatever the organism studied; row order is not kept.

Column: mmr-17-01-0753.nxml--Gene
Caption: by 85°C for 5 min. cDNA products were amplified using the primers presented in **Table II**  Primer sequences and annealing temperatures for reverse transcription-quantitative polymerase chain reactionGAPDHCYP1A1CYP1B1TLR4ERKPPAR-γIL-6TNF-α
Genes (5): CYP1A1, TLR4, IL6, GAPDH, CYP1B1
